Paper: PMC3884655
Source: Rummagene, which extracts columns of genes from supplementary tables. Genes are given as human symbols even where the study used another organism, and not in the table's order.

Column: supp_039206.113_Table_S3_A-to-I_RNA_editing_sites_de_novo_identified.xls-Sheet1-Unnamed_3
Caption: Supplemental Material
Genes (306): UBB, VPS53, PRPF6, NOL9, MTCL2, TRMT9B, CAND1, CLCC1, ZYG11B, SPAG9, TRIM65, CADPS2, PSMD12, GTPBP6, NPLOC4, ATP8B2, RPS11, PIEZO1, EIF3M, SPATS2, FASTK, GABRD, PLCH2, FAM153A, TMEM120B, UBXN7, PGPEP1, RRAGD, VHL, TMT1A, PRKCSH, PAICS, ACTG1, RPL37, BSDC1, ZNF28, CDS2, ADAM19, MRPS16, DOP1A, NDUFV3, GRM4, HDLBP, ARHGEF11, RBBP9, ARF4, BDH1, B4GALNT4, ZNF655, CEP97, RNF207, GJC1, PVR, PLXNB2, FAABTP, ACTB, ARHGAP26, MRNIP, PHAX, APLP1, TAF1D, HILPDA, SULT1A1, ARL16, GPALPP1, TYRO3, ATP1A2, FAM156B, PCNX2, PKD1, SLC35E2B, ZNF776, CD302, FOXK2, B3GAT1, HIF3A, TCTN2, GATD1, ZNF273, NDUFC2, FCF1, PCF11, GRIA2, SDHAF4, CLPX, RTN4, TIPE1, UQCRQ, MINDY1, DPH1, SULT1A4, ABTB1, CWF19L1, APBB1, ZNF264, MGAT4A, FKBP1A, CRCP, SEC24C, NDUFB1, RASA4B, ACBD7, QTRT1, KATNBL1, SLC6A7, ATP6V0B, GNPTG, PRDX2, MGST3, INTS11, CEP104, CCDC120, RPL37A, PPP1R12B, CDH22, FZD3, SAFB2, GDI1, EMC1, SLC66A1, KIAA1143, TPM1, RAB11FIP4, RBM3, ZNF587, EIF2S3, RAP1GAP2, PSIP1, CES4A, LRCH3, PEX5L, B3GNT6, KIAA0930, CNRIP1, INPP5B, TMEM63B, PPFIA4, NOP14, DHDDS, C2orf72, CEP15, SNAPC3, NICN1, GSR, SNX1, HSPA8, ZNF785, UBE4B, SEC16A, PATJ, ALKBH5, CEBPZOS, SGPP2, LNPK, DESI1, ACAP3, PEX26, OSGEP, UPP1, NDRG4, SPCS3, ACSL6, ALDH6A1, PPP1R3E, CADPS, CARNS1, HARS1, GNB1, JMJD7, ELAPOR1, IRAK1, ATG12, TANGO2, SRP9, SPG7, SGTB, SLC68A1, UFD1, AHSA1, MCM4, GGA2, GPC1, ATP5F1B, ALDOA, UQCR10, SURF4, GNE, PSMB2, HSP90AB1, ORAI2, CLSTN1, HEATR3, ARL10, KIF3A, EEF2K, NPDC1, FLNA, RACK1, NOVA1, ZNF566, PAFAH1B1, LAMTOR3, EIF2AK2, RBM48, ZNF354C, NDUFA13, RBM39, TSLIG3C, OCIAD1, STK10, HSP90AA1, MPV17L, TTC9B, VPS41, PFAS, WWC1, GDF1, SLC25A4, DDX17, ATM, REPS2, SIK2, XIAP, PLCXD1, HSD11B1L, CBFA2T2, GRAMD2B, PPP6R2, TIMM29, CTC1, SRSF3, PHACTR4, GDPD1, GK5, RPS8, AP5Z1, COQ4, RSKR, CST3, ABCA2, NXPE3, ZNF83, RPS12, TAF1, RPL7L1, HMGCS1, SLC2A11, DFFA, METTL2B, PTOV1, WIPF2, CTSB, PPIA, MAN1B1, FLCN, TMEM50B, SEPTIN4, SPRYD7, RPS20, PKNOX1, NSG1, GNPNAT1, DNAJC24, AMZ2, SLC35E1, TMEM59L, ICMT, MRTO4, ACOX1, ELFN2, NUP43, MVD, PXMP2, MMS19, CABP1, UGGT1, CACNG8, RPL11, ZIC1, RAB37, EIF3K, MUC20, RNASEH2C, MPHOSPH8, ZNF764, HOMER2, NECAP1, R3HDM2, TMEM165, TMED4, REEP2, AUP1, UBA1, RPL30, GOLGA3, SGSM3, NFIC, GOLGA8A, TXNDC15, SLC11A2, EPB41, CYCS, ASIC1, NASP, MDM4, NEIL1

Column: supp_039206.113_Table_S4_aov_sp_test1.xls-aov_sp_test1_xls-Unnamed_1
Caption: Supplemental Material
Genes (97): ARHGAP26, RBBP4, ACBD7, FAM20B, NXPE3, HYCC2, STEEP1, SGTB, XIAP, RIMS3, NEIL1, ATG14, SLC12A6, GRIK2, ADAM19, RBBP9, GATC, PAICS, HOOK3, RBM8A, MRPS16, ZNF264, CCDC120, CWF19L1, PURB, BPNT1, UGGT1, ORAI2, MXRA7, DSEL, ATP1A2, GSR, NOL9, SPRYD7, INPP5B, ZDHHC20, MRPL30, GNPNAT1, CYCS, FBXW8, ZNF320, GGA2, MDM2, HPCAL4, HAUS2, SLC9A7, CEP104, NICN1, ACSL6, FAABTP, DCAF16, RAB11FIP4, RSL1D1, ZYG11B, VHL, ACOX1, SIRAL2, NOM1, GRIA2, LNPK, SLC35E1, TMT1A, ATG12, GIPC1, SERBP1, GOLGA3, COPA, GATD1, CRTC1, SURF4, MDM4, GRSF1, FBXL18, GNE, PPM1K, SON, CTSB, GDPD1, IFNAR1, ATM, SLC35E2B, TFDP2, DESI1, RBSN, MAVS, ZNF587, RPS20, COX18, MPHOSPH8, CACNG8, PPP1R12B, CFLAR, CBFA2T2, PHAX, METTL16, ICMT, TMEM120B

Column: supp_039206.113_Table_S6_hu_aov_age_test1.xls-hu_aov_age_test1_xls-Unnamed_1
Caption: Supplemental Material
Genes (119): ZGLP1, KCNMA1, PRKCI, GOLGA3, ATP1A2, ATM, MRI1, ACSL6, FCF1, VPS53, BLCAP, CYCS, NBPF15, RAB11FIP4, MRPL30, ZNF785, XTBD1, NOL9, RBBP4, COPA, ICMT, TXNDC15, ZDHHC20, HOOK3, ZYG11B, RBM8A, RSL1D1, APAF1, RSKR, GGA2, DCAF16, RBSN, XIAP, ZNF587, MAVS, PPP1R12B, GM2A, DZIP1, HIGD1A, NAA40, FTO, NDUFC2, PHACTR4, NXPE3, CEP104, KIAA1143, SLC25A32, TRIM65, CADPS, GATC, EFR3B, HYCC2, RALGAPA2, SLC35E1, FAABTP, SLC12A6, GK5, TRO, EEF1AKMT2, POLR2J3, PPM1K, PHAX, SEC16A, GATD1, NICN1, RBBP9, MRPS16, ARL16, VPS41, ADAM19, GRSF1, SRP9, GSR, H2AZ2, SPAG9, FAM20B, POLR2J2, INPP5B, SLC17A5, NUP43, TMT1A, DAB2IP, SPRYD7, B3GAT1, TMEM120B, NEIL1, ACBD7, MDM4, PSMB2, DESI1, COX18, NDUFA10, MXRA7, FLCN, VHL, CTSB, UGGT1, RPS20, SLC35E2B, COPS2, GNPNAT1, MPHOSPH8, GRIA2, GNL3L, DDOST, PLPP5, RAB2B, TFDP2, CRTC1, PPP1R3E, GNE, ATG12, PAICS, PLCXD1, GFOD2, HPCAL4, IFNAR1, ZNF320, CLCC1
